Gene lists read by software from the paper's tables and supplementary files (Rummagene). Names were converted to human gene symbols, whatever the organism studied; row order is not kept.

Genes (18): HTR1E, RPS19, PSMD1, RPS17, FAU, RPS21, RPS16, RPS20, RPS29, RPS13, RPS27, RPS26, RPS18, RPS25, RPS28, RPS5, RPS24, RPS15
Column: Table_1.docx-0-Name
Caption: chemical structures, docking results, and total score increment compared with SNX-2112 are shown in **Supplementary Table 1**  Results for molecular docking evaluation of SNX-2112 or its new derivatives binding with the target Hsp90N  Click here for additional data file

Paper: PMC8039390
